Paper: PMC12665336
Gene lists read by software from the paper's tables and supplementary files (Rummagene). Names were converted to human gene symbols, whatever the organism studied; row order is not kept.

Column: EXD-34-e70181-s004.docx-1-Supplementary_Table_S2_Top_200_genes_expressed_in_the_chicken_esophagus_ranked_by_expression_level
Genes (145): ACTB ACTG2 ACTN1 ADIPOQ ALDOC ANXA1 ANXA2 ANXA5 APOA1 ATF4 ATP1A1 ATP2B4 ATP5F1B CALD1 CAVIN1 CD81 CDH1 CIRBP CKB CLDN1 CNBP CNN1 COL1A1 COL1A2 COL3A1 COL4A1 COL5A1 COL5A2 COL6A1 COL6A2 COL6A3 CRNN CSRP1 CSTA DCN DDX5 DES DSP DSTN EEF1A1 EEF1B2 EEF2 EIF4G2 EMP1 EPCAM FABP3 FBN1 FHL2 FN1 FSTL1 GAPDH GNB1 GPX3 GSN HDLBP HOPX HSP90AA1 HSPA2 HSPA8 HSPB1 HSPG2 ITGB1 ITM2A ITM2B JUP KRT15 KRT8 MAL MGP MT-ATP6 MT-CO1 MT-CO2 MT-CO3 MT-CYB MT-ND1 MT-ND2 MT-ND4 MT-ND5 MYH11 MYL6 MYLK MYO18A NMRAL1 NPM1 NUCLEOLIN OAZ1 P4HB PABPC1 PDLIM7 PGD PIGR PKM POF1B PPL PPP1CB PRDX1 PSCA PYGB RACK1 RHOA RPL13 RPL15 RPL19 RPL21 RPL27 RPL3 RPL4 RPL5 RPL6 RPL7 RPL7A RPL8 RPL9 RPLP0 RPS10-NUDT3 RPS12 RPS14 RPS16 RPS19 RPS2 RPS24 RPS3 RPS3A RPS4X RPS6 RPS8 RPSA S100A6 SERBP1 SERPINH1 SFN SPARC SYNM SYNPO2 TAGLN TGM1 TPM2 TPM3 TPT1 TUBA1A UPK1B VIM YBX1 YWHAG YWHAQ

Column: EXD-34-e70181-s004.docx-1-Supplementary_Table_S2_Top_200_genes_expressed_in_the_chicken_esophagus_ranked_by_expression_level_7
Genes (28): ACTA2 ACTG1 AKR1B10 ALDH2 ANXA8L1 APLP2 COL1A1 CST3 CYP2C18 DDX3X EIF4A2 ELN ENO1 FTH1 IL4I1 MSLN MYL9 NMRK2 PPIA PTGR1 SELENBP1 SLC25A6 SMTN TMSB4X TNXB TPM1 TXN UPK3BL1

Column: EXD-34-e70181-s004.docx-4-Supplementary_Table_S8_Categorization_of_human_esophageal_epithelial_differentiation_markers_based_on_Busslinger_et_al_2021_Suppl_Table_S4_Late_suprabasal_cells
Genes (39): A2ML1 ANXA1 CD24 CLCA4 CLIC3 CRNN CSTA CSTB GJB2 GPR15LG IL1RN IVL KRT4 KRT6A KRT6B KRT6C LYNX1 MAL MALL MUC21 RHCG S100A8 S100A9 SBSN SCEL SERPINB1 SERPINB13 SERPINB3 SERPINB4 SLPI SLURP1 SPINK5 SPRR1A SPRR1B SPRR2A SPRR2D SPRR3 TGM1 TGM3

Column: EXD-34-e70181-s002.xlsx-Chicken_DEGs_esophagus_skin-Unnamed_10
Genes (22): AHNAK2 AKAP13 AKR1B10 ALDH2 ANXA8L1 COL7A1 CYP2C18 CYSRT1 DNASE1L2 GJB2 IL4I1 KMT2A MDN1 MICAL3 MSLN MYL9 PTGR1 SELENBP1 TNRC6B TPM1 TXN UPK3BL1
